Paper: PMC11599755
Source: Rummagene, which extracts columns of genes from supplementary tables. Genes are given as human symbols even where the study used another organism, and not in the table's order.

Column: JEV2-13-e70013-s001.docx-2-Unnamed_0
Genes (5): C2CD4B, SELE, RPS4Y1, NFKBIA, JUNB
